Paper: PMC11728473
Gene lists read by software from the paper's tables and supplementary files (Rummagene). Names were converted to human gene symbols, whatever the organism studied; row order is not kept.

Column: pharmaceutics-16-01543.nxml-Table_2-ProteinName
Genes (26): SUN2, PAIP2, HNRNPF, SEC24C, CSNK1D, TIAL1, SEC24A, DDOST, HNRNPH1, CPEB4, PRPF4, PPIL2, IMPDH2, AGO3, HNRNPA2B1, APOBEC3A, TNRC6A, PPIH, DDX3X, HNRNPD, RBM4, RPN1, RBM14, RBMS1, AQR, HNRNPAB

Column: pharmaceutics-16-01543.nxml-Table_2-ProteinName_1
Genes (26): SEC16A, SRSF10, ILF2, HNRNPDL, AGO2, PTCD3, SLC25A5, HNRNPUL2, AKAP8L, HNRNPA1, WDCP, RPL21, LOC102724594, MRPS5, TIA1, TNRC6B, KCMF1, MRPS18B, HNRNPUL1, PABPC4, RPL6, RPS4Y1, AGL, MRPS34, ZCCHC8, MRPS22
